Gene lists read by software from the paper's tables and supplementary files (Rummagene). Names were converted to human gene symbols, whatever the organism studied; row order is not kept.

Genes (7): ADAMTS13, ADAMTS10, MMP12, MMP2, MMP9, ADAMTS9, MMP3
Column: 13578_2024_1264_MOESM1_ESM.docx-5-Gene_promoters

Genes (37): MMP10, VDR, CDK2, FBN1, DLX6, P3H1, IBSP, MMP3, MMP9, EXT2, ADAMTS5, ADAMTS15, MCM6, PPIB, MMP2, ACP1, ADAMTS1, ADAMTS8, BRD2, CCN1, CLCN5, MMP17, FN1, MMP13, PSME2, MMP7, EXT1, ITGB1, IFIH1, SRP72, FLT3, ADAMTS14, MMP1, PLS3, MAML1, MSX2, SKP1
Column: 13578_2024_1264_MOESM1_ESM.docx-7-Genes

Paper: PMC11179301
